Paper: PMC6853904
Source: Rummagene, which extracts columns of genes from supplementary tables. Genes are given as human symbols even where the study used another organism, and not in the table's order.

Column: 41598_2019_Article_53740.nxml--Gene
Caption: This Article contains errors in Table **1**  RT-qPCR Primer SequencesACANCOL1A2COL2A1COL10A1SOX9YWHAZHOXC4HOXC5HOXC8HOXD3HOXD8FGFR1FGFR2FGFR3FGFR4
Genes (14): HOXD8, FGFR4, FGFR1, SOX9, HOXC5, HOXC4, COL2A1, FGFR3, YWHAZ, ACAN, HOXD3, COL10A1, COL1A2, FGFR2
